Paper: PMC4128574
Source: Rummagene, which extracts columns of genes from supplementary tables. Genes are given as human symbols even where the study used another organism, and not in the table's order.

Column: 1743-7075-11-32-S1.xlsx-Sheet1-Unnamed_1
Caption: Total RNA (**1**)  Additional file 1: Table S1Supplemental table Primer sequences  Click here for file
Genes (22): ACOX1, ADIPOQ, CD36, DGAT1, DGAT2, FABP4, FAS, G6PC1, GAPDH, HMGA1, LDLR, LIPE, NRF1, PCK2, PNPLA2, SLC2A1, SLC2A3, SLC2A4, SREBF1, UCP1, UCP2, UCP3
